Paper: PMC13668528
Gene lists read by software from the paper's tables and supplementary files (Rummagene). Names were converted to human gene symbols, whatever the organism studied; row order is not kept.

Column: SupplementaryFile1.pdf-3-S18
Genes (5): RPS19 RPS24 RPS21 RPS23 RPS20
